Paper: PMC5028954
Source: Rummagene, which extracts columns of genes from supplementary tables. Genes are given as human symbols even where the study used another organism, and not in the table's order.

Column: 40425_2016_Article_160.nxml--Receptor
Caption: via a family of highly conserved pattern recognition receptors (PRR) called Toll-like receptors (TLR) [3**2**]  Examples of class 2 adjuvants (immunopotentiators)TLR2TLR3TLR4TLR7/8TLR9IL-2Ra/p/yGM-CSFRIFNRSTINGPD-1CTLA-4
Genes (6): CTLA4 STING1 TLR2 TLR3 TLR4 TLR9
